Gene lists read by software from the paper's tables and supplementary files (Rummagene). Names were converted to human gene symbols, whatever the organism studied; row order is not kept.

Genes (16): CXCL10 CCL2 IL9 VEGFA IL4 CCL7 FGF2 IL17A IL15 IL10 CCL4 IL13 IL6 IFNG FLT3LG IL3
Column: v1.xml-Table_2-Unnamed_0

Paper: PMC5161556
